Paper: PMC6781986
Source: Rummagene, which extracts columns of genes from supplementary tables. Genes are given as human symbols even where the study used another organism, and not in the table's order.

Column: aging-11-102278-s002.xlsx-Supplementary_Table_1-UCSC_RefGene_Name
Caption: presented in Figure 1. The details of these 870 DMPs can be found in **Supplementary Table 1**
Genes (640): FGD4, HCN2, HLA-DQB1, ARHGAP6, CCDC7, CPNE9, MEF2D, HRC, PI3, YWHAG, RCCD1, BRCA1, TPO, LUZP1, KDM2B, FRY, NAV2, RAB7A, GRM7, NRG1, PCDHA7, MBNL2, UBXN6, LRRN4CL, ISCA1, ZIC4, IL21R, PAX6, CHLSN, MGRN1, VSTM2L, TMEM51, NXPH1, IGF1R, KLHL34, STAT1, DIPK1C, AFF4, SLC38A10, ZBTB38, TNNI3, ATXN7, NLGN4Y, PTPRA, TIMP2, KIAA0319, CASQ2, NRP2, ESRRG, GIPR, KCNA6, OR7D2, ODAD2, ASAP2, GHSR, PPEF1, IQCE, CDK6, HAS1, KCNIP4, EIF4A2, HIVEP3, NRP1, ACTR1A, KLF5, INF2, OR8B2, LCN6, HOXA3, MSH2, FAT1, STAB2, TACSTD2, ATP10B, TPH2, GP6, ASTN1, SPATA31C1, DLAT, POU1F1, ZNF536, NPC1, DEFA1B, TMEM131L, CAMK2G, COLGALT2, TMEM37, NTF3, ESAM, GLDC, PCGF3, FER1L5, ADAMTS9, TREML1, HERC5, ADAMTS17, PLCH1, CNPY1, SELENOP, ENOX1, CDO1, CDC42EP3, ERGIC1, GAREM1, SVIL, KIF26B, FBXO2, MAML2, KCTD14, VAV2, RAB10, TIAM1, HLA-DPB1, CLEC16A, FAM120B, CLEC5A, RGR, ECRG4, KCNMB4, TRAM1L1, C2orf69, CPT1A, MOSMO, ARRDC5, RIPK4, DENND1A, OTX2, UBR4, FAM167A, EPHA4, GALNT18, ASRGL1, UBE2E3, GBX2, NADK2, LRRFIP2, ATP2A3, GALNS, RHOU, GHRL, LDLR, MAGEA8, GSTO2, MAFK, PAX3, TNXB, TBX4, XIRP1, MYO5A, GATA5, CATSPERB, NXN, CREB3L4, HLA-DRB1, IL17C, LGALS2, DUSP22, CHST8, PLEKHA7, HAVCR1, CFD, ZNF502, FRYL, SLC7A1, FOXP1, GZMM, RTKN, ADARB2, MAP4K4, KLHL29, LRRC26, PHAF1, NR1H4, SLC45A4, COL23A1, PRDM16, TMEM138, GFI1, SLC11A1, TSPY4, ALDH7A1, FOXF2, TEKTIP1, CNST, LRP5, MUC16, PTPRN2, PILRB, WNT3, GAS7, RIN3, ZBTB12, EVX2, HOXA9, FGF22, DIP2C, NCF4, CYP7B1, EML4, RASA3, DNAH2, NIPA2, CHST1, FRMPD4, SRSF4, TMED6, GSDMB, SIX2, CHD5, ANKLE1, KCNK5, LHFPL3, DBX2, OGA, ATP9B, ABTB2, TGFBR2, FRMD4A, HOXD9, AFG2A, NXPH2, RERE, ISM1, HOXA5, EPHX1, STAT3, JAK2, MAD1L1, IL7, OPRM1, PCDHGA2, PDE1B, SLC8A1, VDAC2, OCA2, SFTA2, RBMXL1, TP63, VASH2, IRX1, ACTR3C, ZCCHC24, C1QTNF7, TTC21B, PCDHGA4, MEGF11, GJA4, HEATR5A, NWD2, SYNPO2, TMEM92, SLC17A7, PDGFRA, CUX1, LAPTM4B, CLDN14, CTNNA3, ANTXR1, TRPC3, LMX1B, RPTOR, MRPL1, SLC6A18, TYW3, SDK1, ITGA2B, ADAMTS2, CYRIA, MRGPRX1, SGMS1, KLHL4, MMD2, RAB19, FHAD1, NCK2, ATP1B1, PEAR1, FOXK1, NINJ2, TAP1, NUDT3, BOLL, RAI1, THYN1, SCOC, PDHA2, MEAK7, GABRR2, RARRES2, CD80, CLYBL, STK32A, HOXC4, GPER1, MX2, ZNF264, KIF12, AFAP1, KLK4, GPC6, NLRP5, PRDM13, CRH, NDP, JAKMIP3, C11orf87, CYP2U1, TMEM184A, AP3D1, RGS22, GSPT2, SHISA6, NRCAM, DOCK9, DMBT1, WDR46, ADAMTS14, MAP2, OR6C74, PRDX4, COL4A1, NCR3LG1, NDC1, CA5A, VAV3, CCNP, ATP6V1G1, DOCK1, DCBLD1, KDM4B, WDR20, SLC32A1, RHCG, FBRSL1, KLF14, TBX15, TENM4, ARHGEF4, RIPOR2, PTPRG, HSPA1L, MYOD1, FLT3, SACK1A, YBX2, ZNF718, MASP1, ARHGEF3, C1QL4, TTC23, XXYLT1, BFSP2, RCVRN, ABR, HLA-DRB5, PCDHA2, NADSYN1, MYOM2, ADAM19, DOC2B, SPNS2, C10orf53, HDLBP, NCAM1, PTPN14, FGF6, ZNF835, CACNA1H, SPTBN5, KIF3C, TBCD, GIMAP4, MAP7D2, TSEN2, ADARB1, C1orf105, UTY, SMOC2, VCX, ZNF362, FBXO17, SEPHS2, RAB11FIP1, ELK3, SLC22A3, IRX2, MEIOC, FBXO47, AHRR, SCARA3, FBXL7, GLRA1, SYNE2, NEUROD6, CRMP1, HOXD11, SYCE1, GALR1, CSNK1D, XKR6, MXD1, ESD, PNLIPRP2, FAM110C, TBX20, RNASE12, EGFL7, PHF21B, DNAH3, SNTG2, DPF3, GPM6A, C19orf44, CDH22, COL4A2, RBMS1, TBC1D10C, CES1, CSGALNACT1, ZFYVE28, MEGF6, DPP4, TMOD1, FBXO32, KBTBD11, CD74, TRIM39, CATSPERE, VN1R5, HLA-DPA1, GRIN2C, CYTH2, ZNF283, PELP1, USP35, ATP8A2, AMOTL1, BMP7, KRT27, DPYD, DAW1, TUBB8, TSBP1, ADAMTS6, TMEM229B, SMAD9, PITX2, CYP46A1, SNRPN, HLA-DQB2, CLTRN, ANK1, NDUFS6, ZFPM1, CLCN7, FAM171A1, UQCC1, F3, ABHD8, TCEAL5, ST7, SCN1B, TTYH1, CHGA, BHLHE22, FGF17, ARHGEF19, MAPK8IP3, IFT140, N4BP1, PROC, MYT1L, ATP2B4, SCN5A, REPIN1, PPAN-P2RY11, EEF1AKMT1, PFKP, BMX, CD81, NUAK1, TVP23A, FLG2, TRPM4, ATF1, SLC25A52, CHD3, NSUN4, NDUFS8, UNC5C, SACS, ADRA1A, CAMKK2, SH3BP5, IMMT, PSORS1C1, ZNF667, WASL, TMEM63A, APOLD1, DNAJB12, SLC1A4, CLMN, CD3G, OTUB1, DENND6A, PHACTR4, STAM, CPLX2, RAD54B, MIER2, PARD3, WIPF3, GLT8D1, SLC22A23, ZNFX1, RUVBL1, MECOM, IGDCC3, STK36, SAMD11, ATP2A2, PGAM2, SH3RF3, NCOR2, MAPK7, ADAP1, INPP4B, SMIM43, FCHSD2, ATP11A, TASOR2, CTBP1, SPATS2, RPS6KA2, MLPH, FGF1, HNRNPC, USP20, KCNG3, ADGRG2, IZUMO1, LRRC20, SPON1, MYH11, CLIC2, SLC9A2, TBL1X, GABRB3, OR1M1, ATF7, CFAP46, TACC2, SLC10A4, HDAC4, SLC7A5, SMAD3, DEFA6, CDT1, KXD1, REX1BD, SCG5, CLPTM1L, ZNF385B, S100A14, ZNF232, ART3, GYG1, MKX, FFAR1, MLC1, TAS2R60, FOXN3, ACSF3, LTBP1, SHANK2, ABCB7, SBNO2, PRKAG2, LMLN, RIMS4, MRPL41, ETS1, SORCS2, COL18A1, LPP, ITGA1, EPHA10, SLC6A19, FXYD2, SST, SLC9A3, PCDHA6, MIS18BP1, ST3GAL1, NONO, CDC42BPB, HPSE2, KRT23, TBC1D5, ART1, CBX5, PCDHA12, EZHIP, KCNMA1, LNX1, STK39, ZNF695, FNDC3B, TRIM61, ENPEP, PPP1R9A, GNG7, CHCHD5, APEH, CELSR1, PDE4C, SLC27A3, TMEM163, GDAP2, MXRA7, CACNA1A, ZDHHC24, PALLD, KCTD5, MRPL16, LYPD5, KDM3A, HNRNPUL1, DENND2B, BTNL2, UBOX5, IL33R, SNX1, THBS2, ANO8, SYT1, HAPLN1, AKNA, FGF18
